Source: Rummagene, which extracts columns of genes from supplementary tables. Genes are given as human symbols even where the study used another organism, and not in the table's order.

Genes (365): AAMP, AATF, ABCB6, ABCF1, AEN, AFF4, AGPAT5, AHCY, AHSA1, AKAP10, AKAP12, AKIRIN2, AMDHD2, ANKRD12, ANTXR1, APEX1, APTX, ARHGAP1, ARHGDIA, ARK2N, ARMC5, ARNT2, ASNS, ATF3, ATG3, ATXN2, ATXN3, BATF3, BAX, BLOC1S1, BOLA1, BRD2, BYSL, C10orf143, C19orf47, CACYBP, CALM2, CAND1, CBX5, CCT4, CCT5, CCT7, CD300LB, CDC27, CDC7, CDIP1, CDK4, CEP162, CIART, CLCN7, CLN3, CLTC, CNIH3, CNN3, CNRIP1, CNTLN, COA4, COA7, COMMD4, COPS7A, CRY1, CSNK1D, CSNK1E, CTIF, CTTN, CTU1, CUL9, CUTA, DCP1A, DCPH1, DDX1, DDX11, DDX31, DDX39B, DDX3X, DDX42, DDX5, DDX55, DENND6A, DFFA, DHX35, DHX40, DNAJB12, DNMT1, DOK1, DPY30, DRC8, DTL, DVL2, DYNC1H1, DYNLT2, E2F3, E2F6, EEF2, EFNA3, EIF2B1, EIF2D, EIF3D, EIF4A2, EIF4G1, ELF1, ELOB, ENAH, EPC1, EPC2, ERP29, ETAA1, EXO1, FAF1, FAM133B, FAM174C, FASN, FBXO5, FDXR, FOXK2, GABARAP, GABPB1, GAPDH, GBA1, GET4, GLRX2, GLYR1, GNGT2, GNL1, GRN, GTF2H1, HARBI1, HDAC2, HEATR6, HEXA, HILPDA, HIRIP3, HNRNPDL, HNRNPH3, HNRNPK, IFIT5, ILF3, IQCH, IRAK1BP1, KAT5, KATNAL1, KCNB1, KDM3A, KDM4C, KIF18B, KLF9, KLHL12, KPNA2, LAMP1, LDHB, LIN52, LRATD1, LSM3, LTAP1, LUC7L2, LUC7L3, M6PR, MARCHF8, MATR3, MCM3, MCM4, MCM7, MDM2, MPHOSPH9, MRPL27, MRPL48, MTX1, MYCN, MYT1L, NAB2, NACA, NADK2, NAP1L1, NARF, NBAS, NCOA7, NCOR2, NDUFS3, NEURL2, NFE2L1, NLN, NME1, NMNAT2, NOL8, NPM1, NPTN, NUCLEOLIN, NUDCD3, NUMBL, NUP155, NUP205, NUP35, NUP62, OGT, OLA1, OSBPL8, PA2G4, PI4KA, PLA2G1B, PMVK, PNKP, POGK, POLR1A, POLR1E, POLR3C, POU2F1, PPIB, PPP1R9B, PPP2R2A, PPP2R3C, PRAM1, PRCD, PRDX4, PRKAR1B, PRMT1, PRMT6, PRPF3, PRPF39, PRRC2A, PSME3, PTPN2, PTPRO, PUM1, PUM2, PYCR2, RAB11A, RAD52, RAD9A, RBL1, RBM39, RFX3, RITA1, RNF138, RNH1, RNPS1, RPIA, RPL10A, RPL12, RPL13, RPL15, RPL17, RPL18, RPL22L1, RPL23, RPL23A, RPL24, RPL26, RPL27, RPL29, RPL3, RPL31, RPL32, RPL34, RPL35, RPL35A, RPL36, RPL36A, RPL37, RPL37A, RPL38, RPL4, RPL41, RPL5, RPL6, RPL7, RPL7A, RPL7L1, RPL9, RPS10, RPS12, RPS14, RPS15, RPS15A, RPS18, RPS2, RPS24, RPS3A, RPS6, RPS7, RPS8, RPUSD4, RRP1B, RSL24D1, RXRB, SARM1, SBK1, SDC1, SEC14L1, SEC31A, SEH1L, SEMA4C, SEPTIN9, SERBP1, SETD7, SF3B3, SGO1, SIRT1, SKA2, SLC38A1, SNRNP35, SNRPA, SNRPB, SNRPE, SOCS2, SOCS5, SOX12, SPEN, SPNS1, SPPL3, SREBF1, SRSF1, SRSF11, SRSF3, SRSF7, SSRP1, STMP1, STT3B, SUMF1, SYNCRIP, SYNRG, TAOK2, TARBP2, TDG, THAP5, THAP8, TIMCC, TLE3, TMEM17, TMEM18, TMEM94, TOMM20, TRA2B, TRMO, TUBA1B, TUSC3, TXN, UBE2I, UBE2Q1, UNG, UNK, USP1, VPS33A, WARS2, WASHC2A, WDR36, WFIKKN2, XKR9, XPO5, XRN2, YWHAE, ZBTB45, ZC3H11A, ZC3H8, ZCCHC7, ZFP62, ZNF250, ZNF292, ZNF326, ZNF507, ZNF621, ZNF667, ZNF687, ZNF747, ZSCAN5A, ZZZ3
Column: 41389_2023_477_MOESM3_ESM.xlsx-N_MYC-WDR5-DMSO-overlap_peaks_a-Unnamed_14
Caption: WDR5 feature in N-MYC-amplified cell lines, we performed ChIP-seq for N-MYC and WDR5 in IMR-3**2**  Supplementary Table 2

Genes (367): AAMP, AATF, ABCB6, ABCF1, AEN, AFF4, AGPAT5, AHCY, AHSA1, AKAP10, AKAP12, AKIRIN2, AMDHD2, ANKRD12, ANTXR1, APEX1, APTX, ARHGAP1, ARHGDIA, ARK2N, ARMC5, ARNT2, ASNS, ATF3, ATG3, ATXN2, ATXN3, BATF3, BAX, BLOC1S1, BOLA1, BRD2, BYSL, C10orf143, C19orf47, CACYBP, CALM2, CAND1, CBX5, CCT4, CCT5, CCT7, CD300LB, CDC27, CDC7, CDIP1, CDK4, CEP162, CIART, CLCN7, CLN3, CLTC, CNIH3, CNN3, CNRIP1, CNTLN, COA4, COA7, COMMD4, COPS7A, CRY1, CSNK1D, CSNK1E, CTIF, CTTN, CTU1, CUL9, CUTA, DCP1A, DCPH1, DDX1, DDX11, DDX31, DDX39B, DDX3X, DDX42, DDX5, DDX55, DENND6A, DFFA, DHX35, DHX40, DNAJB12, DNMT1, DOK1, DPY30, DRC8, DTL, DVL2, DYNC1H1, DYNLT2, E2F3, E2F6, EEF2, EFNA3, EIF2B1, EIF2D, EIF3D, EIF4A2, EIF4G1, ELF1, ELOB, ENAH, EPC1, EPC2, ERP29, ETAA1, EXO1, FAF1, FAM133B, FAM174C, FASN, FBXO5, FDXR, FOXK2, GABARAP, GABPB1, GAPDH, GBA1, GET4, GLRX2, GLYR1, GNGT2, GNL1, GRN, GTF2H1, HARBI1, HDAC2, HEATR6, HEXA, HILPDA, HIRIP3, HNRNPDL, HNRNPH3, HNRNPK, IFIT5, ILF3, IQCH, IRAK1BP1, KAT5, KATNAL1, KCNB1, KDM3A, KDM4C, KIF18B, KLF9, KLHL12, KPNA2, LAMP1, LDHB, LIN52, LRATD1, LSM3, LTAP1, LUC7L2, LUC7L3, M6PR, MARCHF8, MATR3, MCM3, MCM4, MCM7, MDM2, MPHOSPH9, MRPL27, MRPL48, MTCL3, MTX1, MYCN, MYT1L, NAB2, NACA, NADK2, NAP1L1, NARF, NBAS, NCOA7, NCOR2, NDUFS3, NEURL2, NFE2L1, NLN, NME1, NMNAT2, NOL8, NPM1, NPTN, NUCLEOLIN, NUDCD3, NUMBL, NUP155, NUP205, NUP35, NUP62, OGT, OLA1, OSBPL8, PA2G4, PI4KA, PLA2G1B, PMVK, PNKP, POGK, POLR1A, POLR1E, POLR3C, POU2F1, PPIB, PPP1R9B, PPP2R2A, PPP2R3C, PRAM1, PRCD, PRDX4, PRKAR1B, PRMT1, PRMT6, PRPF3, PRPF39, PRRC2A, PRRC2B, PSME3, PTPN2, PTPRO, PUM1, PUM2, PYCR2, RAB11A, RAD52, RAD9A, RBL1, RBM39, RFX3, RITA1, RNF138, RNH1, RNPS1, RPIA, RPL10A, RPL12, RPL13, RPL15, RPL17, RPL18, RPL22L1, RPL23, RPL23A, RPL24, RPL26, RPL27, RPL29, RPL3, RPL31, RPL32, RPL34, RPL35, RPL35A, RPL36, RPL36A, RPL37, RPL37A, RPL38, RPL4, RPL41, RPL5, RPL6, RPL7, RPL7A, RPL7L1, RPL9, RPS10, RPS12, RPS14, RPS15, RPS15A, RPS18, RPS2, RPS24, RPS3A, RPS6, RPS7, RPS8, RPUSD4, RRP1B, RSL24D1, RXRB, SARM1, SBK1, SDC1, SEC14L1, SEC31A, SEH1L, SEMA4C, SEPTIN9, SERBP1, SETD7, SF3B3, SGO1, SIRT1, SKA2, SLC38A1, SNRNP35, SNRPA, SNRPB, SNRPE, SOCS2, SOCS5, SOX12, SPEN, SPNS1, SPPL3, SREBF1, SRSF1, SRSF11, SRSF3, SRSF7, SSRP1, STMP1, STT3B, SUMF1, SYNCRIP, SYNRG, TAOK2, TARBP2, TDG, THAP5, THAP8, TIMCC, TLE3, TMEM17, TMEM18, TMEM94, TOMM20, TRA2B, TRMO, TUBA1B, TUSC3, TXN, UBE2I, UBE2Q1, UNG, UNK, USP1, VPS33A, WARS2, WASHC2A, WDR36, WFIKKN2, XKR9, XPO5, XRN2, YWHAE, ZBTB45, ZC3H11A, ZC3H8, ZCCHC7, ZFP62, ZNF250, ZNF292, ZNF326, ZNF507, ZNF621, ZNF667, ZNF687, ZNF747, ZSCAN5A, ZZZ3
Column: 41389_2023_477_MOESM3_ESM.xlsx-N_MYC-WDR5-DMSO-overlap_peaks_a-Unnamed_15
Caption: WDR5 feature in N-MYC-amplified cell lines, we performed ChIP-seq for N-MYC and WDR5 in IMR-3**2**  Supplementary Table 2

Genes (1229): AASDH, AATF, ABCA1, ABCA3, ABCB6, ABCC4, ABCF1, ABHD10, ABHD17A, ACACA, ACAD9, ACAP2, ACLY, ACSF2, ACTG1, ACVR2A, ACYP1, ACYP2, ADAT3, ADCK1, ADK, AEBP2, AEN, AFF4, AGAP1, AGBL3, AGK, AGPAT5, AGTPBP1, AHCY, AIP, AK2, AKAP10, AKIRIN2, AKR1A1, AKT3, ALDH3A2, ALDOB, ALOX5AP, AMDHD1, AMDHD2, ANKIB1, ANKRD17, ANKRD28, ANKRD33B, ANKRD37, ANKRD40, ANKRD60, ANP32B, AP1S1, AP3M2, AP4M1, AP5Z1, APEX1, APOLD1, APRT, ARFGAP2, ARFGEF2, ARHGAP18, ARHGAP23, ARHGAP42, ARHGDIA, ARHGEF10, ARIH1, ARK2N, ARL2, ARLN, ARMC5, ARNT2, ASAP1, ATAD2, ATAD2B, ATF4, ATG14, ATL2, ATL3, ATOH7, ATP2A1, ATP5F1E, ATP6V0B, ATP6V0D1, ATP6V0E2, ATP6V1E1, ATP8B1, ATR, ATXN2, AZIN1, BATF3, BCL2L1, BDH1, BHLHE41, BIVM, BLOC1S1, BLOC1S5, BLOC1S6, BMAL2, BMS1, BOD1, BOLA1, BORA, BORCS5, BRCA2, BRD2, BRIX1, BRMS1L, BRSK2, BRWD1, BTBD7, BYSL, C10orf143, C12orf57, C15orf61, C17orf100, C1QL1, C1QTNF2, C21orf58, C2CD5, C3orf70, C3orf80, C4orf51, C5, C6orf89, C7orf25, C7orf33, CACNA2D1, CACNB2, CACYBP, CALU, CAMK2N1, CAMSAP1, CAMSAP2, CAND1, CAP1, CARMIL3, CARNMT1, CASP2, CBR1, CBX6, CBX8, CC2D2A, CCAR1, CCDC124, CCDC126, CCDC15, CCDC169, CCDC33, CCDC43, CCNI, CCNL1, CCNT1, CCR10, CCR7, CCSER1, CCT4, CCT7, CCT8, CD151, CD164, CD2AP, CDC16, CDC42, CDC42BPA, CDC5L, CDC7, CDCA7, CDIP1, CDK10, CDK4, CDK5RAP3, CDK7, CDKL3, CDKN2C, CENPF, CENPM, CENPS-CORT, CEP162, CEP41, CERS6, CFAP20, CHAF1A, CHAMP1, CHEK1, CHN1, CHRAC1, CIART, CIB1, CIPC, CISD2, CITED2, CIZ1, CKAP2, CKLF-CMTM1, CKS1B, CLCN6, CLCN7, CLMP, CLN3, CLPB, CLSPN, CLTC, CMC1, CNIH3, CNOT2, CNPPD1, CNPY3, CNTD1, CNTLN, COA4, COA7, COBLL1, COIL, COL14A1, COL25A1, COLEC11, COMMD4, COMMD8, COMMD9, COPS6, COPS7A, COQ8A, COX10, COX11, CPEB1, CPN2, CPNE1, CPNE8, CRBN, CREBRF, CRELD1, CRY1, CSNK1D, CSNK1E, CSTF3, CTHRC1, CTIF, CTU1, CUL5, CUL9, CUTA, CYB561A3, CYP1B1, CYP24A1, CYP2R1, CYP2U1, CYREN, CYRIB, CYTH1, DARS2, DBP, DCBLD2, DCLRE1C, DDI2, DDIT4, DDX11, DDX17, DDX19B, DDX25, DDX39B, DDX3X, DDX42, DDX5, DDX59, DEF6, DEK, DEPDC1, DEPDC1B, DEPDC5, DEPDC7, DERA, DFFA, DGKE, DHDDS, DHRS7, DHX15, DHX35, DHX36, DHX40, DHX8, DHX9, DICER1, DIO3, DKC1, DLG1, DMAC2L, DNAAF5, DNAJB12, DNAJB9, DNAJC6, DNAJC8, DNLZ, DNM1L, DNMT1, DNPH1, DOLK, DPY30, DSTYK, DUS3L, DUSP1, DUSP14, DUSP3, DYNC1H1, DYRK3, E2F2, E2F3, E2F5, E2F6, EBF1, EEA1, EEF1A1, EEF1G, EEF2, EFNA3, EFNA5, EFNB2, EFTUD2, EIF2B1, EIF2B3, EIF3B, EIF3D, EIF3M, EIF4A2, EIF4E, EIF4E2, EIF4E3, EIF4EBP1, EIF4G1, EIF4G3, EIF4H, EIF5A2, ELAC1, ELAVL3, ELF1, ELK4, ELP6, ENAH, ENOX1, EOGT, EPB41L2, EPC1, EPC2, EPHB3, EPOP, ERC1, ERCC1, ERCC6L, ERH, ERP29, EVI5, EVPLL, EXD1, EZH1, EZH2, FABP5, FADS1, FAF1, FAHD1, FAM171A1, FAM174C, FAM181B, FAM216A, FAM229A, FANCA, FANCC, FANCL, FASN, FASTKD4, FBLN1, FBRSL1, FBXL20, FBXL4, FBXO31, FBXO36, FBXO5, FBXW2, FBXW8, FDXACB1, FDXR, FEM1B, FGD2, FGFR1OP2, FHL2, FLCN, FMC1-LUC7L2, FMNL3, FNIP1, FOXK1, FOXK2, FOXRED2, FSCN1, G3BP2, G6PC3, GAA, GABPB1, GALK1, GALNT14, GALNT16, GALNT17, GAPDH, GATM, GBX2, GDI2, GEMIN7, GET4, GGA1, GGT7, GIGYF1, GJC1, GLIS2, GLO1, GLRX2, GLYR1, GMNN, GNGT2, GNL1, GOLGA6L7, GORASP2, GPATCH2, GPC1, GPD2, GPR150, GPR180, GRB7, GRIA2, GRIK3, GRK4, GRN, GSE1, GTF2A1, GTF2H1, GTF3A, GTF3C3, GTF3C4, GUCY1A2, H3-3A, HACE1, HBP1, HDAC2, HELQ, HEMK2, HERC3, HERC5, HES6, HEXA, HIF1A, HILPDA, HIRIP3, HLCS, HLF, HLTF, HMGB1, HMGCL, HMGN1, HMGN2, HMGN4, HMGXB4, HMOX2, HNF4G, HNRNPA0, HNRNPA1, HNRNPA2B1, HNRNPA3, HNRNPDL, HNRNPF, HNRNPH3, HNRNPR, HOXA7, HOXC13, HOXD3, HR, HS6ST1, HSD11B1L, HSPA4, HSPA9, HSPBAP1, ID3, IFFO2, IFRD1, IFT140, ILF3, IMMP2L, IMMT, INAFM2, ING3, ING5, INSIG1, INTS7, IPO7, IQCH, IRS1, IST1, ITPRID2, IVNS1ABP, JADE2, JPH1, JUN, KANSL1, KANSL2, KAT5, KAT7, KATNAL1, KBTBD3, KBTBD7, KCNC1, KCNH1, KCNH2, KCNH4, KCNJ18, KCTD20, KCTD3, KDM3A, KDM4C, KEAP1, KHSRP, KIAA0753, KIF18B, KIF23, KIF26B, KIF27, KIF2A, KLF9, KLHL11, KLHL12, KLHL31, KLRG2, KMT2A, KPNA2, KPNA3, KPNA4, KPNB1, LACC1, LACTB2, LAMP1, LARP1, LARP1B, LASP1, LDHB, LHFPL3, LHX6, LINGO2, LMNB1, LMX1A, LNPK, LPL, LPO, LRFN2, LRR1, LRRC10B, LRRC34, LRRC61, LSM2, LSM3, LTO1, LUC7L2, LUC7L3, LYRM2, MAB21L1, MAGEF1, MAK16, MANBA, MANEA, MAP3K5, MAP7D1, MAPDA, MAPRE2, MAPT, MARCHF8, MARK1, MATR3, MBNL1, MBTD1, MCCC2, MCM3, MCM4, MCOLN1, ME3, MED13, METAP1D, METTL2B, MEX3B, MEX3D, MFAP3L, MFF, MFSD1, MGA, MGST2, MIDN, MIS18BP1, MLH1, MLH3, MLLT1, MLLT10, MOGAT1, MORF4L1, MPHOSPH6, MPHOSPH9, MPZL1, MRC2, MRE11, MRPL17, MRPL27, MRPL48, MRPL58, MRPS10, MRPS15, MRPS35, MRPS5, MSH5, MSL2, MSRB1, MTA2, MTARC1, MTCH1, MTCH2, MTF1, N4BP2, NAB2, NACA, NADK2, NANP, NAPEPLD, NBPF1, NCAM1, NCBP1, NCOA5, NCOR2, NDUFC1, NDUFS6, NDUFS7, NDUFV3, NEFL, NEFM, NEK3, NEMP1, NEMP2, NETO1, NEURL2, NEXMIF, NFATC3, NFE2L1, NFIB, NFKB1, NFX1, NIM1K, NKX6-1, NLN, NME1-NME2, NME6, NOC3L, NOL11, NOL4, NOL8, NPL, NPM1, NPTX2, NR1D1, NR1D2, NR6A1, NRP2, NSD2, NSMAF, NT5DC3, NTN3, NUAK2, NUCLEOLIN, NUDCD3, NUDT9, NUMBL, NUP155, NUP205, NUP35, NUP42, ODAD4, ODC1, OGT, OLA1, OPCML, OSBPL1A, OTUD3, OTUD7A, P3H4, PAIP2B, PAN2, PAQR7, PARP16, PBK, PC, PCCB, PCDH1, PCED1A, PDE7A, PDHB, PDP1, PEPD, PER1, PET117, PGCKA1, PGR, PGRMC2, PHF20, PHYHIPL, PI4K2B, PI4KA, PICALM, PIEZO1, PIK3R3, PIMREG, PINX1, PIP4P1, PLA2G1B, PLCG1, PLEC, PLEKHA6, PLEKHG4, PLEKHJ1, PLIN2, PLOD2, PLPPR1, PLXND1, PMEPA1, PMS1, PMVK, PNP, PNPO, POC1B, POGLUT3, POLE3, POLE4, POLR1D, POLR3A, POLR3C, POT1, POU2F1, POU3F1, POU4F2, PPFIA4, PPIB, PPIP5K2, PPM1B, PPM1D, PPM1L, PPP1R15B, PPP1R3B, PPP1R3E, PPP2R2A, PPP2R3C, PPP3CA, PPP4R3A, PPT1, PRAF2, PRAM1, PRCC, PRCD, PRDM13, PRKAG2, PRKAR1A, PRKAR1B, PRMT2, PROCA1, PRPF38B, PRPF39, PRR14, PRRC2A, PRSS12, PSD, PSME3, PSTK, PTAR1, PTBP1, PTDSS2, PTMA, PTPDC1, PTPN4, PTPRF, PTPRS, PUM1, PUM2, PURA, PURG, PVR, PYCR1, PYCR2, PYY, QRSL1, QSER1, RAB29, RAB39A, RAB3GAP2, RAB4A, RABEP1, RACK1, RAD51C, RAD51D, RAD9A, RAD9B, RALGAPB, RALGDS, RAMP2, RAP1GDS1, RAP2B, RAPGEFL1, RASA3, RASL11B, RBBP4, RBBP6, RBL1, RBM19, RBM33, RBM39, RBPJL, RBX1, RC3H2, RCBTB1, RCOR3, RELN, REPIN1, REXO4, RFC1, RFC4, RGMB, RGS2, RHBDD1, RHEB, RHOBTB3, RHOU, RIC3, RIMBP2, RIOK2, RIPPLY2, RITA1, RMDN1, RMI1, RMP64, RNASEH2B, RNF130, RNF138, RNF182, RNF19B, RNF2, RNF227, RNF32, RNF4, RNH1, RNPS1, ROBO2, RPA2, RPIA, RPL10A, RPL11, RPL12, RPL13, RPL15, RPL17, RPL18, RPL19, RPL23, RPL23A, RPL24, RPL26, RPL27, RPL29, RPL3, RPL31, RPL32, RPL34, RPL35, RPL35A, RPL36, RPL37, RPL37A, RPL38, RPL39, RPL39L, RPL4, RPL41, RPL5, RPL6, RPL7, RPL7A, RPL7L1, RPL9, RPP25, RPP38, RPS10, RPS14, RPS15, RPS15A, RPS18, RPS19, RPS2, RPS24, RPS27A, RPS27L, RPS3, RPS3A, RPS4Y1, RPS6, RPS7, RRAGC, RRAGD, RRM2, RRN3, RRP15, RRP1B, RRS1, RSAD1, RSBN1L, RTTN, RUBCN, RXRB, RYR1, S100PBP, SAE1, SARM1, SAYSD1, SBK1, SCAF11, SCAPER, SCARB2, SCHIP1, SCLY, SCPEP1, SCRT1, SCYL3, SDC1, SDR39U1, SEC14L1, SEC61B, SECISBP2, SEH1L, SELENOH, SELENOO, SEMA4C, SEMA6D, SENP3, SENP6, SEPHS2, SEPTIN7, SEPTIN9, SERBP1, SERTAD4, SETD7, SETD9, SF3B3, SF3B5, SFN, SFSWAP, SGO1, SH2B1, SIRAL1, SIX2, SLBP, SLC22A4, SLC25A13, SLC25A36, SLC25A46, SLC29A1, SLC2A1, SLC32A1, SLC33A1, SLC33A2, SLC35A4, SLC35A5, SLC35B1, SLC35B2, SLC37A4, SLC38A1, SLC39A1, SLC4A2, SLC4A8, SLC60A2, SLC61A1, SLC6A15, SLC7A5, SLC9B2, SMAD2, SMAD5, SMARCE1, SMG1, SMIM7, SMUG1, SMYD2, SNAI1, SNRNP35, SNRPA, SNRPB, SNRPC, SNRPE, SNX11, SNX12, SNX30, SOCS5, SOD1, SOX12, SOX9, SP3, SP8, SP9, SPAG4, SPEN, SPG11, SPHK1, SPINDOC, SPNS1, SPOP, SQSTM1, SREBF1, SREK1, SRF, SRM, SRSF1, SRSF11, SRSF2, SRSF6, SRSF7, SSC5D, ST8SIA3, STAC, STAG1, STAG3, STARD13, STARD7, STK25, STMP1, STOM, STON2, STT3B, STX11, STX4, STXBP1, SUB1, SUMF1, SUPT3H, SUPV3L1, SVEP1, SYNPO2L, SYNRG, SYT14, SZRD1, TAF4B, TAF6L, TAF9, TANC2, TAOK2, TARS3, TASOR2, TBC1D15, TBC1D5, TBCA, TBCB, TBCD, TBX20, TCF12, TCOF1, TCP11L1, TDG, TEF, TEX10, TEX22, TEX30, TFAP4, TFR2, TGOLN2, THAP1, THAP8, THAP9, THNSL1, THUMPD2, THUMPD3, TICAM1, TIGD2, TIMCC, TIMELESS, TM2D3, TM7SF3, TM9SF1, TMBIM4, TMED1, TMEM102, TMEM131L, TMEM14B, TMEM17, TMEM185B, TMEM225B, TMEM229A, TMEM237, TMEM68, TMEM94, TMEM97, TMEM9B, TMPO, TNFRSF21, TOE1, TOMM20, TOP3A, TOX2, TP53RK, TPP2, TRA2B, TRAPPC2L, TRDMT1, TRHDE, TRIM37, TRIM44, TRIM67, TRIM71, TRMO, TRPC4AP, TRPM7, TSC1, TSEN54, TSLIG3B, TSR1, TSR3, TTC21B, TTI1, TTLL11, TTLL9, TUBA1B, TUBB, TUG1, TUSC3, TXLNA, TXN, TXNRD3, U2SURP, UBAP2, UBAP2L, UBE2I, UBE2Q1, UBR2, UBR5, UBXN1, UBXN8, UCP2, UGP2, UGT8, UIMC1, ULK3, UNC79, UNG, UQCC2, UQCC3, USH1G, USP1, USP14, USP37, USP39, USP4, UTP11, VCAN, VDAC1, VDAC2, VKORC1, VPS35, VPS36, VPS45, VPS50, VRK1, VWA8, WAC, WARS2, WASHC2A, WASHC2C, WASHC5, WASL, WDR17, WDR5, WDR59, WDR81, WIPI1, WNK3, WNT10A, XRN2, XXYLT1, YPEL1, YTHDF1, YTHDF2, YWHAB, YWHAE, YWHAZ, ZBTB25, ZBTB35, ZBTB40, ZC3H11A, ZC3H15, ZC3H8, ZCCHC18, ZCCHC7, ZCWPW1, ZFP30, ZFP36L2, ZFP62, ZFP64, ZFP69B, ZFP90, ZFYVE27, ZMAT1, ZMPSTE24, ZNF18, ZNF250, ZNF280C, ZNF280D, ZNF292, ZNF300, ZNF318, ZNF32, ZNF326, ZNF335, ZNF37A, ZNF462, ZNF485, ZNF503, ZNF507, ZNF544, ZNF558, ZNF566, ZNF580, ZNF668, ZNF687, ZNF704, ZNF706, ZNF768, ZNF783, ZNF789, ZNF800, ZNF814, ZNF837, ZSCAN20, ZZZ3
Column: 41389_2023_477_MOESM2_ESM.xlsx-N_MYC-WDR5-DMSO-overlap_peaks_a-Unnamed_14
Caption: that we can track by QPCR, we performed ChIP-seq for N-MYC and WDR5 in CHP-**1**  Supplementary Table 1

Genes (1235): AASDH, AATF, ABCA1, ABCA3, ABCB6, ABCC4, ABCF1, ABHD10, ABHD17A, ACACA, ACAD9, ACAP2, ACLY, ACSF2, ACTG1, ACVR2A, ACYP1, ACYP2, ADAT3, ADCK1, ADK, AEBP2, AEN, AFF4, AGAP1, AGBL3, AGK, AGPAT5, AGTPBP1, AHCY, AIP, AK2, AKAP10, AKIRIN2, AKR1A1, AKT3, ALDH3A2, ALDOB, ALOX5AP, AMDHD1, AMDHD2, ANKIB1, ANKRD17, ANKRD28, ANKRD33B, ANKRD37, ANKRD40, ANKRD60, ANP32B, AP1S1, AP3M2, AP4M1, AP5Z1, APEX1, APOLD1, APRT, ARFGAP2, ARFGEF2, ARHGAP18, ARHGAP23, ARHGAP42, ARHGDIA, ARHGEF10, ARIH1, ARK2N, ARL2, ARLN, ARMC5, ARNT2, ASAP1, ATAD2, ATAD2B, ATF4, ATG14, ATL2, ATL3, ATOH7, ATP2A1, ATP5F1E, ATP6V0B, ATP6V0D1, ATP6V0E2, ATP6V1E1, ATP8B1, ATR, ATXN2, AZIN1, BAGE4, BATF3, BCL2L1, BDH1, BHLHE41, BIVM, BLOC1S1, BLOC1S5, BLOC1S6, BMAL2, BMS1, BOD1, BOLA1, BORA, BORCS5, BRCA2, BRD2, BRIX1, BRMS1L, BRSK2, BRWD1, BTBD7, BYSL, C10orf143, C12orf57, C15orf61, C17orf100, C1QL1, C1QTNF2, C21orf58, C2CD5, C3orf70, C3orf80, C4orf51, C5, C6orf89, C7orf25, C7orf33, CACNA2D1, CACNB2, CACYBP, CALU, CAMK2N1, CAMSAP1, CAMSAP2, CAND1, CAP1, CARMIL3, CARNMT1, CASP2, CBR1, CBX6, CBX8, CC2D2A, CCAR1, CCDC124, CCDC126, CCDC15, CCDC169, CCDC33, CCDC43, CCNI, CCNL1, CCNT1, CCR10, CCR7, CCSER1, CCT4, CCT7, CCT8, CD151, CD164, CD2AP, CDC16, CDC42, CDC42BPA, CDC5L, CDC7, CDCA7, CDIP1, CDK10, CDK4, CDK5RAP3, CDK7, CDKL3, CDKN2C, CENPF, CENPM, CENPS-CORT, CEP162, CEP41, CERS6, CFAP20, CHAF1A, CHAMP1, CHEK1, CHN1, CHRAC1, CIART, CIB1, CIPC, CISD2, CITED2, CIZ1, CKAP2, CKLF-CMTM1, CKS1B, CLCN6, CLCN7, CLMP, CLN3, CLPB, CLSPN, CLTC, CMC1, CNIH3, CNOT2, CNPPD1, CNPY3, CNTD1, CNTLN, COA4, COA7, COBLL1, COIL, COL14A1, COL25A1, COLEC11, COMMD4, COMMD8, COMMD9, COPS6, COPS7A, COQ8A, COX10, COX11, CPEB1, CPN2, CPNE1, CPNE8, CRBN, CREBRF, CRELD1, CRY1, CSNK1D, CSNK1E, CSTF3, CTHRC1, CTIF, CTU1, CUL5, CUL9, CUTA, CYB561A3, CYP1B1, CYP24A1, CYP2R1, CYP2U1, CYREN, CYRIB, CYTH1, DARS2, DBP, DCBLD2, DCLRE1C, DDI2, DDIT4, DDX11, DDX17, DDX19B, DDX25, DDX39B, DDX3X, DDX42, DDX5, DDX59, DEF6, DEK, DEPDC1, DEPDC1B, DEPDC5, DEPDC7, DERA, DFFA, DGKE, DHDDS, DHRS7, DHX15, DHX35, DHX36, DHX40, DHX8, DHX9, DICER1, DIO3, DKC1, DLG1, DMAC2L, DNAAF5, DNAJB12, DNAJB9, DNAJC6, DNAJC8, DNLZ, DNM1L, DNMT1, DNPH1, DOLK, DPY30, DSTYK, DUS3L, DUSP1, DUSP14, DUSP3, DYNC1H1, DYRK3, E2F2, E2F3, E2F5, E2F6, EBF1, EEA1, EEF1A1, EEF1G, EEF2, EFNA3, EFNA5, EFNB2, EFTUD2, EIF2B1, EIF2B3, EIF3B, EIF3D, EIF3M, EIF4A2, EIF4E, EIF4E2, EIF4E3, EIF4EBP1, EIF4G1, EIF4G3, EIF4H, EIF5A2, ELAC1, ELAVL3, ELF1, ELK4, ELP6, ENAH, ENOX1, EOGT, EPB41L2, EPC1, EPC2, EPHB3, EPOP, ERC1, ERCC1, ERCC6L, ERH, ERP29, EVI5, EVPLL, EXD1, EZH1, EZH2, FABP5, FADS1, FAF1, FAHD1, FAM171A1, FAM174C, FAM181B, FAM216A, FAM229A, FANCA, FANCC, FANCL, FASN, FASTKD4, FBLN1, FBRSL1, FBXL20, FBXL4, FBXO31, FBXO36, FBXO5, FBXW2, FBXW8, FDXACB1, FDXR, FEM1B, FGD2, FGFR1OP2, FHL2, FLCN, FMC1-LUC7L2, FMNL3, FNIP1, FOXK1, FOXK2, FOXRED2, FSCN1, G3BP2, G6PC3, GAA, GABPB1, GALK1, GALNT14, GALNT16, GALNT17, GAPDH, GATM, GBX2, GDI2, GEMIN7, GET4, GGA1, GGT7, GIGYF1, GJC1, GLIS2, GLO1, GLRX2, GLYR1, GMNN, GNGT2, GNL1, GOLGA6L7, GORASP2, GPATCH2, GPC1, GPD2, GPR150, GPR180, GRB7, GRIA2, GRIK3, GRK4, GRN, GSE1, GTF2A1, GTF2H1, GTF3A, GTF3C3, GTF3C4, GUCY1A2, H3-3A, HACE1, HBP1, HDAC2, HELQ, HEMK2, HERC3, HERC5, HES6, HEXA, HIF1A, HILPDA, HIRIP3, HLCS, HLF, HLTF, HMGB1, HMGCL, HMGN1, HMGN2, HMGN4, HMGXB4, HMOX2, HNF4G, HNRNPA0, HNRNPA1, HNRNPA2B1, HNRNPA3, HNRNPDL, HNRNPF, HNRNPH3, HNRNPR, HOXA7, HOXC13, HOXD3, HR, HS6ST1, HSD11B1L, HSPA4, HSPA9, HSPBAP1, ID3, IFFO2, IFRD1, IFT140, ILF3, IMMP2L, IMMT, INAFM2, ING3, ING5, INSIG1, INTS7, IPO7, IQCH, IRS1, IST1, ITPRID2, IVNS1ABP, JADE2, JPH1, JUN, KANSL1, KANSL2, KAT5, KAT7, KATNAL1, KBTBD3, KBTBD7, KCNC1, KCNH1, KCNH2, KCNH4, KCNJ18, KCTD20, KCTD3, KDM3A, KDM4C, KEAP1, KHSRP, KIAA0753, KIF18B, KIF23, KIF26B, KIF27, KIF2A, KLF9, KLHL11, KLHL12, KLHL31, KLRG2, KMT2A, KPNA2, KPNA3, KPNA4, KPNB1, LACC1, LACTB2, LAMP1, LARP1, LARP1B, LASP1, LDHB, LHFPL3, LHX6, LINGO2, LMNB1, LMX1A, LNPK, LPL, LPO, LRFN2, LRR1, LRRC10B, LRRC34, LRRC61, LSM2, LSM3, LTO1, LUC7L2, LUC7L3, LYRM2, MAB21L1, MAGEF1, MAK16, MANBA, MANEA, MAP3K5, MAP7D1, MAPDA, MAPRE2, MAPT, MARCHF1, MARCHF8, MARK1, MATR3, MBNL1, MBTD1, MCCC2, MCM3, MCM4, MCOLN1, ME3, MED13, METAP1D, METTL2B, MEX3B, MEX3D, MFAP3L, MFF, MFSD1, MGA, MGST2, MIDN, MIS18BP1, MLH1, MLH3, MLLT1, MLLT10, MOGAT1, MORF4L1, MPHOSPH6, MPHOSPH9, MPZL1, MRC2, MRE11, MRPL17, MRPL27, MRPL48, MRPL58, MRPS10, MRPS15, MRPS35, MRPS5, MSH5, MSL2, MSRB1, MTA2, MTCH1, MTCH2, MTCL3, MTF1, N4BP2, NAB2, NACA, NADK2, NANP, NAPEPLD, NBPF1, NCAM1, NCBP1, NCOA5, NCOR2, NDUFC1, NDUFS6, NDUFS7, NDUFV3, NEFL, NEFM, NEK3, NEMP1, NEMP2, NETO1, NEURL2, NEXMIF, NFATC3, NFE2L1, NFIB, NFKB1, NFX1, NIM1K, NKPD1, NKX6-1, NLN, NME1-NME2, NME6, NOC3L, NOL11, NOL4, NOL8, NPL, NPM1, NPTX2, NR1D1, NR1D2, NR6A1, NRP2, NSD2, NSMAF, NT5DC3, NTN3, NUAK2, NUCLEOLIN, NUDCD3, NUDT9, NUMBL, NUP155, NUP205, NUP35, NUP42, ODAD4, ODC1, OGT, OLA1, OPCML, OSBPL1A, OTUD3, OTUD7A, P3H4, PAIP2B, PAN2, PAQR7, PARP16, PBK, PC, PCCB, PCDH1, PCED1A, PDE7A, PDHB, PDP1, PEPD, PER1, PET117, PGCKA1, PGR, PGRMC2, PHF20, PHYHIPL, PI4K2B, PI4KA, PICALM, PIEZO1, PIK3R3, PIMREG, PINX1, PIP4P1, PLA2G1B, PLCG1, PLEC, PLEKHA6, PLEKHG4, PLEKHJ1, PLIN2, PLOD2, PLPPR1, PLXND1, PMEPA1, PMS1, PMVK, PNP, PNPO, POC1B, POGLUT3, POLE3, POLE4, POLR1D, POLR2A, POLR3A, POLR3C, POT1, POU2F1, POU3F1, POU4F2, PPFIA4, PPIB, PPIP5K2, PPM1B, PPM1D, PPM1L, PPP1R15B, PPP1R3B, PPP1R3E, PPP2R2A, PPP2R3C, PPP3CA, PPP4R3A, PPT1, PRAF2, PRAM1, PRCC, PRCD, PRDM13, PRKAG2, PRKAR1A, PRKAR1B, PRMT2, PROCA1, PRPF38B, PRPF39, PRR14, PRRC2A, PRRC2B, PRSS12, PSD, PSME3, PSTK, PTAR1, PTBP1, PTDSS2, PTMA, PTPDC1, PTPN4, PTPRF, PTPRS, PUM1, PUM2, PURA, PURG, PVR, PYCR1, PYCR2, PYY, QRSL1, QSER1, RAB29, RAB39A, RAB3GAP2, RAB4A, RABEP1, RACK1, RAD51C, RAD51D, RAD9A, RAD9B, RALGAPB, RALGDS, RAMP2, RAP1GDS1, RAP2B, RAPGEFL1, RASA3, RASL11B, RBBP4, RBBP6, RBL1, RBM19, RBM33, RBM39, RBPJL, RBX1, RC3H2, RCBTB1, RCOR3, RELN, REPIN1, REXO4, RFC1, RFC4, RGMB, RGS2, RHBDD1, RHEB, RHOBTB3, RHOU, RIC3, RIMBP2, RIOK2, RIPPLY2, RITA1, RMDN1, RMI1, RMP64, RNASEH2B, RNF130, RNF138, RNF182, RNF19B, RNF2, RNF227, RNF32, RNF4, RNH1, RNPS1, ROBO2, RPA2, RPIA, RPL10A, RPL11, RPL12, RPL13, RPL15, RPL17, RPL18, RPL19, RPL23, RPL23A, RPL24, RPL26, RPL27, RPL29, RPL3, RPL31, RPL32, RPL34, RPL35, RPL35A, RPL36, RPL36A-HNRNPH2, RPL37, RPL37A, RPL38, RPL39, RPL39L, RPL4, RPL41, RPL5, RPL6, RPL7, RPL7A, RPL7L1, RPL9, RPP25, RPP38, RPS10, RPS14, RPS15, RPS15A, RPS18, RPS19, RPS2, RPS24, RPS27A, RPS27L, RPS3, RPS3A, RPS4Y1, RPS6, RPS7, RRAGC, RRAGD, RRM2, RRN3, RRP15, RRP1B, RRS1, RSAD1, RSBN1L, RTTN, RUBCN, RXRB, RYR1, S100PBP, SAE1, SARM1, SAYSD1, SBK1, SCAF11, SCAPER, SCARB2, SCHIP1, SCLY, SCPEP1, SCRT1, SCYL3, SDC1, SDR39U1, SEC14L1, SEC61B, SECISBP2, SEH1L, SELENOH, SELENOO, SEMA4C, SEMA6D, SENP3, SENP6, SEPHS2, SEPTIN7, SEPTIN9, SERBP1, SERTAD4, SETD7, SETD9, SF3B3, SF3B5, SFN, SFSWAP, SGO1, SH2B1, SIRAL1, SIX2, SLBP, SLC22A4, SLC25A13, SLC25A36, SLC25A46, SLC29A1, SLC2A1, SLC32A1, SLC33A1, SLC33A2, SLC35A4, SLC35A5, SLC35B1, SLC35B2, SLC37A4, SLC38A1, SLC39A1, SLC4A2, SLC4A8, SLC60A2, SLC61A1, SLC6A15, SLC7A5, SLC9B2, SMAD2, SMAD5, SMARCE1, SMG1, SMIM7, SMUG1, SMYD2, SNAI1, SNRNP35, SNRPA, SNRPB, SNRPC, SNRPE, SNX11, SNX12, SNX30, SOCS5, SOD1, SOX12, SOX9, SP3, SP8, SP9, SPAG4, SPEN, SPG11, SPHK1, SPINDOC, SPNS1, SPOP, SQSTM1, SREBF1, SREK1, SRF, SRM, SRSF1, SRSF11, SRSF2, SRSF6, SRSF7, SSC5D, ST8SIA3, STAC, STAG1, STAG3, STARD13, STARD7, STK25, STMP1, STOM, STON2, STT3B, STX11, STX4, STXBP1, SUB1, SUMF1, SUPT3H, SUPV3L1, SVEP1, SYNPO2L, SYNRG, SYT14, SZRD1, TAF4B, TAF6L, TAF9, TANC2, TAOK2, TARS3, TASOR2, TBC1D15, TBC1D5, TBCA, TBCB, TBCD, TBX20, TCF12, TCOF1, TCP11L1, TDG, TEF, TEX10, TEX22, TEX30, TFAP4, TFR2, TGOLN2, THAP1, THAP8, THAP9, THNSL1, THUMPD2, THUMPD3, TICAM1, TIGD2, TIMCC, TIMELESS, TM2D3, TM7SF3, TM9SF1, TMBIM4, TMED1, TMEM102, TMEM131L, TMEM14B, TMEM17, TMEM185B, TMEM225B, TMEM229A, TMEM237, TMEM68, TMEM94, TMEM97, TMEM9B, TMPO, TNFRSF21, TOE1, TOMM20, TOP3A, TOX2, TP53RK, TPP2, TRA2B, TRAPPC2L, TRDMT1, TRHDE, TRIM37, TRIM44, TRIM67, TRIM71, TRMO, TRPC4AP, TRPM7, TSC1, TSEN54, TSLIG3B, TSR1, TSR3, TTC21B, TTI1, TTLL11, TTLL9, TUBA1B, TUBB, TUG1, TUSC3, TXLNA, TXN, TXNRD3, U2SURP, UBAP2, UBAP2L, UBE2I, UBE2Q1, UBR2, UBR5, UBXN1, UBXN8, UCP2, UGP2, UGT8, UIMC1, ULK3, UNC79, UNG, UQCC2, UQCC3, USH1G, USP1, USP14, USP37, USP39, USP4, UTP11, VCAN, VDAC1, VDAC2, VKORC1, VPS35, VPS36, VPS45, VPS50, VRK1, VWA8, WAC, WARS2, WASHC2A, WASHC2C, WASHC5, WASL, WDR17, WDR5, WDR59, WDR81, WIPI1, WNK3, WNT10A, XRN2, XXYLT1, YPEL1, YTHDF1, YTHDF2, YWHAB, YWHAE, YWHAZ, ZBTB25, ZBTB35, ZBTB40, ZC3H11A, ZC3H15, ZC3H8, ZCCHC18, ZCCHC7, ZCWPW1, ZFP30, ZFP36L2, ZFP62, ZFP64, ZFP69B, ZFP90, ZFYVE27, ZMAT1, ZMPSTE24, ZNF18, ZNF250, ZNF280C, ZNF280D, ZNF292, ZNF300, ZNF318, ZNF32, ZNF326, ZNF335, ZNF37A, ZNF462, ZNF485, ZNF503, ZNF507, ZNF544, ZNF558, ZNF566, ZNF580, ZNF668, ZNF687, ZNF704, ZNF706, ZNF768, ZNF783, ZNF789, ZNF800, ZNF814, ZNF837, ZSCAN20, ZZZ3
Column: 41389_2023_477_MOESM2_ESM.xlsx-N_MYC-WDR5-DMSO-overlap_peaks_a-Unnamed_15
Caption: that we can track by QPCR, we performed ChIP-seq for N-MYC and WDR5 in CHP-**1**  Supplementary Table 1

Paper: PMC10279693
